Source: Rummagene, which extracts columns of genes from supplementary tables. Genes are given as human symbols even where the study used another organism, and not in the table's order.

Genes (5): ACTA2 COL1A1 COL3A1 FN1 LGALS3
Column: TB-013-D4TB01682C-s001.pdf-0-Gene

Paper: PMC11804936
